Source: Rummagene, which extracts columns of genes from supplementary tables. Genes are given as human symbols even where the study used another organism, and not in the table's order.

Genes (13): RDH11, SEC14L2, BCAS1, NCAPD3, AZGP1, ARG2, GNG4, SLC45A3, ANPEP, PEBP4, KIFC2, CPE, ACP3
Column: Table6.DOCX-0-Gene
Caption: Click here for additional data file

Genes (235): ETS2, C1orf115, AZGP1, CKB, AGTRAP, ACTG2, SC5D, DUSP1, MT1M, VGLL3, NKX3-1, LSAMP, TIPARP, RASEF, TUBA3D, CNN1, SPDEF, CEBPD, ADIRF, OR51E2, EPHX2, STEAP2, KBTBD11, KIAA1210, GLMP, SLC39A10, PGC, SLC22A3, KLK2, SEC14L2, GP2, ZFP36, NIPAL3, ARG2, CRIP1, STXBP6, CHRM1, NAAA, RASD1, MX1, CELSR3, IDI1, MYH11, STK36, CD9, TBX2, C1orf116, FKBP5, HOMER2, OSR1, GNMT, GLUD1, TMEFF2, APOC1, KLK11, MT2A, KRT15, ZNF827, GLB1L2, ELOVL5, F12, CYP3A5, HSPA5, BCAS1, BAMBI, NUDT11, TMSB15A, ZBTB16, IRS1, ZNF532, SRD5A2, TMEM121B, MMP9, ANXA1, PRPH, DHCR24, HMGCS2, ANPEP, SLC2A5, KLK4, NEDD4L, GNG4, SGK1, SH3GL2, CXADR, PARM1, MYL9, DPYS, APOLD1, CKM, NCAPD3, BRSK1, TMEM132A, SPOCK1, CCN2, MT1A, EBP, IQGAP2, PEBP4, UBE2J1, TSPAN8, EMP1, ALOX15B, PENK, DES, PCP4, TMPRSS2, PI15, CDC42EP5, C9orf152, SEC11C, CDR2L, RGS11, TENT5B, TUBB3, ENTREP1, EEF1A2, ACP3, CNTNAP2, ACADL, FOS, FAM107A, EFHD1, SH3BGRL2, LAMC3, COL1A1, IRX3, SLC1A5, SLC16A9, LDLR, ZBTB20, ISG15, RLN1, CPE, CD38, ZNF649, MT1X, LRRC26, SPP1, IL1R1, PTGDS, EPDR1, COX19, SLC45A3, HERPUD1, CREB3L4, TMEM158, ZNF91, TRIM25, PPM1H, SPINK1, GPT2, KRT14, AMD1, ELAPOR1, KLF9, GMPR, MT1E, PAGE4, KAT2A, FZD9, KRT5, SLC35F2, DBI, NPY, DHRS7, TRPM8, SCGB3A1, MT1F, NEFH, IDH1, MT1G, ANXA3, MBOAT2, NANS, RAB3B, KLK3, RHOB, AOX1, CPNE4, VCAN, PAK1IP1, ERRFI1, KRT17, LMAN1L, CUX2, PLPP1, ZNF467, CCK, MESP1, APOE, EAF2, CRISPLD2, RDH11, MSMB, SORD, ANKRD37, FOXA1, SFN, SOCS2, TP63, RHPN2, SCD, ABCC4, ALDH1A3, ORM2, MYBPC1, SH3BP4, PRDM8, EDN3, TCEAL2, CDC50B, TGM4, FAM174B, TMEM79, CYP27A1, VSIG2, PROK1, NTRK1, RHOBTB3, CSRP1, GADD45B, ANTXR2, A2M, SCGB1A1, RBM14, NELL1, PDK4, FAAP100, SLC2A12, SLC15A2, KIFC2, GCAT, CYP1B1, XBP1
Column: Table1.XLSX-GSE70768_CRPC_VS_NOR-GENE
Caption: Click here for additional data file

Genes (252): SPOCK1, KLK4, HBA1, IGFBP3, CPE, GCAT, CFD, SH3RF1, AMD1, TMPRSS2, CORO1B, RBM14, STEAP2, SPON1, UBE2J1, AGR2, CXADR, MESP1, KIFC2, MAOA, GPT2, ZNF486, COL4A1, PTGS1, GLB1L2, BRSK1, IQGAP2, MT1X, ZFP36, LRIG1, ACSL1, AMACR, ABI3BP, DHCR24, TRPM8, NPY, COL1A1, RHOBTB3, PAFAH2, ELOVL5, PTPRN2, RAP1GAP, GFPT1, ZNF615, SLC22A23, TSPAN8, TACSTD2, ACSL3, CDH1, TARP, SBSPON, SOCS2, SCD, CANT1, SLC27A2, NEFH, EPHX2, RASEF, GNG4, PGC, GDF15, PRRT2, SMS, CNTNAP2, PPM1F, XBP1, TMSB15A, CDC50B, CRIP1, PAGE4, SEC23B, CLDN3, COL16A1, BST2, MT1G, RDH11, MT1M, FAAH, PPM1H, ABCC4, ENDOD1, NCAPD3, GNE, FASN, MYBPC1, ACP3, CYP1B1, MLPH, MSMB, ERRFI1, DHDH, FAM174B, SOX9, CEBPD, RHPN2, TMEM106A, RLN1, C1orf115, PEBP4, MT1A, RAB3B, ACACB, SCIN, DDAH1, RASD1, HMGCS2, AGTRAP, TMC5, TMEM178A, NWD1, MAP7, KBTBD11, SLC1A5, MT2A, COX19, HBB, CDC42EP5, SYTL1, F2RL1, TMEM79, QPRT, ANKRD30B, TSPAN13, GMDS, MPC2, NANS, YIPF1, BAMBI, GLUD1, LRRC26, FOXA1, SERPINE2, DMWD, ABHD17C, CD38, SPDEF, CELSR3, ZNF786, SERPINA3, ENO2, MX1, CPNE4, HOMER2, CREB3L4, DBI, TRPM4, BIK, SC5D, PDIA4, SLC45A3, PRPH, SEC14L2, LAPTM4B, ARG2, FAM3B, TNFSF10, CD9, SORD, ARFGEF3, MBOAT2, ALOX15B, F3, ANXA3, CSGALNACT1, GGTLC2, PAK1IP1, ALDH1A3, ALDH6A1, COL5A1, STARD10, FSCN1, FKBP5, SERINC2, GPR160, SPON2, HPN, ANPEP, TBX2, TUBA3D, TMEM121B, VSIG2, PDIA5, RNF144B, PITX1, SLC7A1, NTRK1, MON1B, NKX3-1, IL1R1, CHRM1, DHRS7, APOD, SSTR2, DPP4, C9orf152, HAUS2, HBA2, KLK2, ELAPOR1, DUSP1, ARHGEF2, NAAA, ENTPD5, THBS4, SH3BP4, EMP1, COL6A1, GADD45G, RXRA, CUX2, OR51E2, HERPUD1, C1orf116, IGFBP2, KRT13, PRR15L, ISG15, CLDN8, PLPP1, ENTREP1, FMOD, ZNF91, COL7A1, CCN2, MTARC1, ORM2, GATA5, TMEM125, AZGP1, ALPP, BCAS1, CDK6, TSPAN1, MT1F, GJB1, GNMT, SEC11C, GOLM1, SLC35F2, OSR1, TFF3, SLC2A12, NEDD4L, LAMC3, ZNF223, GUCY1A1, TMEFF2, GMPR, UAP1, IDH1, APOF, KLK3
Column: Table1.XLSX-GSE70768_CRPC_VS_PCA-GENE
Caption: Click here for additional data file

Paper: PMC9127235
